Paper: PMC11238317
Source: Rummagene, which extracts columns of genes from supplementary tables. Genes are given as human symbols even where the study used another organism, and not in the table's order.

Column: ao4c03717_si_001.pdf-7-Target
Genes (41): ABL1, STAT3, PARP1, GSK3B, NR3C1, PPARA, MAPK14, MTOR, MAOA, CDK2, BCL2L1, FYN, MMP2, DRD2, PIK3R1, JAK2, KDR, ESR1, KIT, PTPRC, HMGCR, ALB, HDAC1, PPARG, PRKCA, SRC, CCND1, MAPK3, CYP3A4, HSP90AA1, AR, EGFR, MAPK1, RELA, MMP9, ICAM1, VCAM1, MDM2, PTGS2, ACE, BCL2

Column: ao4c03717_si_001.pdf-8-MCL1
Genes (42): PDGFRB, HTR2A, PPARD, CYP2B6, CHEK1, MAPK8, TERT, SNCA, CRHR1, FGFR1, CDK1, CYP2C19, PRKCD, PGR, NOS3, ABCG2, OPRM1, PIK3CD, HMOX1, MAOB, CYP1A2, GRIN2B, PTPN11, CCNB1, ALDH1A1, FLT1, JAK1, ESR2, CYP2C9, GRK2, MPO, HDAC6, CCR2, CYP19A1, CTSB, PTGS1, IKBKB, SLC6A4, LCK, MET, CDK4, RAF1
